Gene lists read by software from the paper's tables and supplementary files (Rummagene). Names were converted to human gene symbols, whatever the organism studied; row order is not kept.

Genes (9): TMEM158 TMEM17 TMEM196 TMEM205 TMEM229A TMEM45A TMEM45B TMEM88 TMEM98
Column: br-22-04-01941.nxml-Table_I-TMEM

Genes (7): ANO1 CDC50A TMEM106A TMEM174 TMEM45A TMEM63C TMEM72
Column: br-22-04-01941.nxml-Table_III-TMEM

Paper: PMC11843188
